Paper: PMC10140189
Gene lists read by software from the paper's tables and supplementary files (Rummagene). Names were converted to human gene symbols, whatever the organism studied; row order is not kept.

Column: v319.xml-Table_3-Gene
Genes (6): CDKN2A CTNNB1 PIK3CA PIK3R1 PTEN TP53
